Paper: PMC7131892 (part 217 of 222)
Gene lists read by software from the paper's tables and supplementary files (Rummagene). Names were converted to human gene symbols, whatever the organism studied; row order is not kept.

Column: NIHMS1554664-supplement-Sup_DataSet_6.xlsx-GO_Astro_MS-Unnamed_407
Genes (5): ATG7, OGDHL, PDXP, TYW1, YWHAB

Column: NIHMS1554664-supplement-Sup_DataSet_6.xlsx-GO_Astro_MS-Unnamed_408
Genes (5): DDO, GREM1, GSTK1, MICAL3, PSAP

Column: NIHMS1554664-supplement-Sup_DataSet_6.xlsx-GO_Astro_MS-Unnamed_409
Genes (5): BCO2, DUSP18, ETV5, MAP1LC3C, SDHD

Column: NIHMS1554664-supplement-Sup_DataSet_6.xlsx-GO_Astro_MS-Unnamed_410
Genes (5): ASPDH, ATAD3A, HAUS5, PHB1, VPS13A

Column: NIHMS1554664-supplement-Sup_DataSet_6.xlsx-GO_Astro_MS-Unnamed_411
Genes (5): CDK3, CRYZL1, DUS2, MRPL42, SVIP

Column: NIHMS1554664-supplement-Sup_DataSet_6.xlsx-GO_Astro_MS-Unnamed_412
Genes (5): CHMP4A, HIBCH, PPP1R14A, SLC48A1, UVRAG

Column: NIHMS1554664-supplement-Sup_DataSet_6.xlsx-GO_Astro_MS-Unnamed_413
Genes (5): CHMP1B, GSTM2, MRPL38, PSCA, SMURF1

Column: NIHMS1554664-supplement-Sup_DataSet_6.xlsx-GO_Astro_ALS-intersection
Genes (174): ABCC8, ABHD5, ADSS2, AGK, AIFM2, AK2, ALS2, ANGEL1, AP2B1, ARHGAP33, ATG5, ATP9A, BAD, BAX, BID, BMAL2, BRCA1, BTBD1, CACNA1G, CALCR, CAV1, CCL26, CD209, CD38, CD4, CD44, CD74, CFLAR, CFTR, CHGA, CIRBP, CLTCL1, CNOT3, CNTNAP1, COL16A1, CREBBP, CROT, CRY1, CS, CSNK2A1, CX3CL1, DDX11, DERL2, DHX33, DPM1, DTNBP1, DVL2, EDN1, ELOVL5, ERCC1, ERCC2, EXOC5, FCGR2B, FGF10, FGFR1, FGFR2, FKBP4, FLT4, FOXC1, FOXJ2, FUCA2, GAB2, GABRA1, GCLC, GPR18, HBQ1, HDAC4, HECW1, HOMER2, HS3ST1, HSD17B6, HSPA5, IBTK, IFT80, IGF1, INSRR, IPO11, ITGAL, KDM1A, KLHL42, KMT2E, KPNA6, LAP3, LARS2, LIG3, LIMA1, LRP6, LSG1, M6PR, MAD1L1, MAN2B2, MAP1LC3A, MAP4, MAPK3, MAPK8IP2, MARCO, MATK, MED24, MEF2C, MEOX1, MLXIPL, MNAT1, MPO, MT3, MUSK, MYH13, MYLK, MYOC, NCAPD2, NDUFAB1, NFIX, NOS2, NPC1L1, NR1H4, NSF, NUP133, OSBPL5, OSBPL7, OSGEP, PAF1, PAFAH1B1, PFKFB2, PGLYRP1, PGM3, PGS1, PKD1, POLA2, POLR2B, POMT2, PPP1R15A, PRKAR2B, PRSS3, PTPN3, RABEP1, RALBP1, RBX1, RFC1, RORA, RPL18, RSF1, RTN4R, SARM1, SCARB1, SLC11A1, SLC1A3, SLC46A1, SLCO1A2, SNAP29, SOX8, SPI1, SRRT, SYT1, TARBP1, THOC3, THRAP3, TP53INP2, TRIP11, TRPC4AP, TRPM5, TSC2, UBR2, UPF1, UPP2, UQCRC1, VAMP3, VMP1, VPS41, WASL, WNK1, WNT16, YBX2, ZC3H3, ZDHHC6, ZMYND10

Column: NIHMS1554664-supplement-Sup_DataSet_6.xlsx-GO_Astro_ALS-Unnamed_9
Genes (213): ABCA2, ABCC8, ACAA1, ADAMTS6, ADIPOR2, AKAP8L, ALDH3B1, ALG1, AMBP, AP2B1, APEX1, ARFGEF1, ATG5, ATP9A, ATXN3, BAD, BAG1, BAIAP2L1, BAIAP3, BCLAF1, BRCA1, BUD23, CACNG3, CALCR, CAMK2B, CASP8, CAV1, CAV2, CCL26, CD5L, CD74, CELF4, CENPQ, CLCN3, CLEC16A, CLTCL1, CNIH1, COL1A1, COX15, CREBBP, CRLF1, CRLS1, CSNK2A1, CTDP1, CX3CL1, CYBA, CYFIP2, DDX11, DERL2, DHRS9, DLG1, DPEP1, ECH1, EDN1, EHD3, ELAVL1, ELL, ERCC1, ERCC2, EXOC2, FCGR2B, FKBP4, FLT4, FOXC1, FUS, FYN, GABRA1, GABRP, GATB, GBA2, GCLC, GHRHR, GNAS, GNB1, GOPC, HBZ, HDAC9, HMG20B, HOMER2, HSPB1, IARS2, IL20RA, ITGA3, KANK1, KCNQ1, KCNQ2, KDM1A, KIF22, KIF2A, KLHL22, KPNA3, LASP1, LCP2, LIMA1, LTF, LYPLA2, MAEA, MAP1LC3A, MAP3K9, MAPK3, MAPK9, MCAT, MCM10, MCM2, MCUB, MED17, MED24, MEF2A, MGST1, MKS1, MLXIPL, MMP2, MNAT1, MRI1, MT3, MYLIP, MYO9A, NCAPD2, NCAPH2, NDE1, NDST1, NDUFAB1, NEO1, NOS2, NPC1L1, NR1H4, NSF, NUCKS1, NUP50, OSBPL7, OSBPL8, OVGP1, P2RX7, PAFAH1B1, PAX6, PCM1, PFKM, PFN2, PGS1, PIGQ, PIGU, PIK3C3, PKD1, POLR1A, POLR3B, PPP1R13L, PPP1R15A, PSEN1, PTGES3, PTPN22, RABGAP1, RALA, RBCK1, RC3H2, RELB, RFC2, RHBDF1, RIF1, RORA, RPS6KB1, RPUSD1, RTN4R, SCARB1, SCARF1, SCFD1, SCIN, SEC63, SELE, SEZ6, SIX4, SLC11A2, SLC1A3, SLC25A13, SLC2A3, SLC75A1, SLCO4A1, SMOX, SOX8, SPAST, SRF, ST3GAL1, STARD3NL, SYT1, TACR2, TCF15, TFPI, TG, TIMP2, TMEM132A, TNFRSF1A, TPR, TRAPPC6A, TRMU, TRPC4AP, TSPOAP1, TUBE1, TYROBP, U2AF2, UBE2R2, UBR2, UFL1, UNC13D, VPS35, WASL, WIZ, WNK1, WNT16, XBP1, XRN1, XYLT2, YKT6, ZFYVE16, ZRANB1

Column: NIHMS1554664-supplement-Sup_DataSet_6.xlsx-GO_Astro_ALS-Unnamed_10
Genes (236): ABCB4, ABCC8, ACHE, ADGRL1, AGPS, AIFM2, AIMP2, AKAP8L, ALKBH1, ALS2, AOC1, AP2S1, APOA1, ARHGAP44, ATG5, BAD, BAG1, BCAR1, BID, BLVRB, BNIP1, BRCA1, BST1, CACNG3, CAPZB, CASP8, CAV1, CAV2, CCL22, CCZ1, CD209, CD36, CD38, CD4, CD6, CD74, CDON, CHGA, CLASP1, CLCN3, CNN2, COCH, COL11A1, COL9A1, COMT, CPEB3, CPOX, CRISPLD2, CROT, CRY1, CTSA, CX3CL1, CYBA, DCT, DEPDC1B, DHX58, DLG1, DTNBP1, E2F2, EARS2, EDN1, EFTUD2, EP300, ERCC2, ERP44, EXOC8, FARP2, FBXW11, FCN1, FGF10, FLT3LG, FLT4, FOXC1, FOXM1, FUS, GABRR2, GHR, GLI2, GLS2, GNPNAT1, GOSR2, HDAC9, HHATL, HIF1A, HNRNPA2B1, HOXA1, HRG, HSD17B2, HSPA5, HSPA8, IARS2, IGF1, IL18R1, IL33R, INSL4, IPO5, ISL1, ITGA3, KANK1, KAT6A, KCNQ1, KCTD17, KEAP1, KIF1A, KIF22, KIF3B, KPNA3, KPNB1, LARS2, LPCAT3, LRP1, LTBP1, LTF, MAP1LC3A, MAP4K3, MAPK3, MAPK6, MAPK8IP2, MAPK9, MCM2, MLXIPL, MNAT1, MRE11, MRPS35, MUL1, MYC, MYH7B, MYLK, NDC80, NDE1, NDST1, NME4, NR1H4, NRXN3, NSF, NUCKS1, OSBPL5, OXT, P2RX7, PABPC1, PAFAH1B1, PAX6, PDE6B, PDGFB, PEX12, PFKFB3, PGM3, PHF20, PHTF1, PHYH, PIAS1, PIEZO1, PIGQ, PIGZ, PIK3C2A, PILRA, PKM, PLA2G3, PMP22, POLA2, POLD1, POMT2, PRKAR1A, PRKCH, PRKCZ, PROCR, PROM1, PTGES3, PTGIS, PTPRC, RAI14, RARB, RBM22, RDH8, REEP1, REST, RNASET2, RNF216, ROS1, RPS6KB1, RTN4, SCARB1, SCARF1, SCFD1, SCNN1A, SCP2, SEH1L, SELE, SERPINE1, SESN1, SEZ6, SGCA, SH3D19, SH3RF1, SIRT1, SKIL, SLC11A2, SLC12A2, SLC23A2, SLC75A1, SLCO1B3, SLURP1, SNAPC1, SNW1, SOX8, SPI1, SPIRE1, SPRTN, SRF, SRI, ST3GAL1, ST6GALNAC1, STARD3NL, STRAP, STXBP2, SUPV3L1, TBXAS1, TEAD2, THOC3, THRAP3, TP63, TSC2, TUBD1, TUBE1, TULP3, TYMP, UBE2B, UNC13D, UNC93B1, UTS2, VAMP3, VASH1, VDR, WASL, YKT6, ZNF207

Column: NIHMS1554664-supplement-Sup_DataSet_6.xlsx-GO_Astro_ALS-Unnamed_11
Genes (240): ABCC8, ACAA1, ADGRL1, ALG2, AP3B2, APEX1, ARID4B, ATP6V1G1, ATXN3, BAIAP2L1, BAIAP3, BCL2, BET1, BID, BLOC1S6, BLVRB, BMPR1A, BNIP1, BRAP, BRCA1, C9orf72, CACNA1G, CAV1, CBR4, CCL17, CCL26, CCNT2, CD274, CD36, CD44, CDK5RAP1, CDKN1B, CDS2, CFLAR, CHGA, CLCN3, CLDN18, COCH, COL16A1, COL21A1, COX10, CREB3L3, CTNNA2, CUL3, CX3CL1, CYGB, DGAT2, DHRS2, DKKL1, DLG1, DLST, DPF1, DRD4, EARS2, EDN1, ENTPD2, EPHA8, ERBB3, ERCC2, ERP44, ESR1, EXOC1, EXOC4, FCGR2A, FGF10, FGF9, FMO1, FOXF1, FOXJ2, FPGS, FSCN1, FYN, GABRG2, GAL, GHRHR, GHSR, GLI3, GNPDA1, GPAM, GPLD1, GSTZ1, H6PD, HDAC4, HEXB, HGF, HIF1A, HMG20B, HOMER2, HRG, HSD17B2, HSPB1, IGF1, IGFBP5, IL23A, ING3, IRAK2, ISL1, ITGA3, ITGA6, KANK1, KARS1, KCNQ1, KEAP1, KIF11, KIF1B, KIF22, KPNA3, LAG3, LDLR, LEO1, LHX5, LRP6, MACROH2A2, MAP2K6, MAP4K3, MAP4K5, MAPK3, MAPK9, MCM6, MDH1, MEF2A, MEF2C, MGRN1, MOCOS, MTMR7, MTTP, MYH7B, MYLIP, MYLK, MYO16, NAT10, NCAPH2, NDST1, NEDD4L, NMT1, NPC2, NPRL3, NR0B2, NR1H3, NR1H4, NUP153, NUP160, NVL, OGDH, OSBPL5, OXT, P2RX7, PAFAH1B1, PARP3, PAX2, PAX6, PEX12, PGM3, PIAS1, PIK3R1, PKD1, PKD2L2, PLA2G4A, PLAUR, PMAIP1, PNKD, PNPLA5, POLD1, POLR3E, PPP3CB, PRKAG3, PRKCZ, PRLR, PRODH, PRPF3, PSEN1, PTGES3, PTGS2, PTPN3, RAB3A, RANBP9, RARA, RBKS, RBX1, RFC2, RIPK2, RND2, RORA, RPL7L1, RPS6KB1, RSF1, RTN4, SARS2, SAXO6, SCARB1, SCN1B, SEC31A, SESN1, SETD1A, SH3RF1, SIRT1, SIRT2, SLC11A2, SLC1A3, SLC46A1, SLC5A1, SLC9A3, SLCO1B1, SLCO1B3, SNW1, SPIRE1, SPRTN, SRF, SRRT, STX7, SUPV3L1, SYT7, TAB2, TAS2R3, TBC1D22A, TCF7, TEAD2, TFAP4, TGFB1, TIMELESS, TNPO3, TP63, TP73, TRHDE, TRIP6, TRPM7, TYRO3, UBE2B, UBE2R2, UBR2, UPF1, VCAN, VPS26B, WDR76, WIZ, WNK1, YWHAH, ZBTB7B, ZC3H3, ZDHHC6

Column: NIHMS1554664-supplement-Sup_DataSet_6.xlsx-GO_Astro_ALS-Unnamed_12
Genes (258): ACHE, ACKR2, ADCYAP1R1, ADGRF5, ADHFE1, AGO1, ANXA6, AP3D1, APBA1, APH1A, APOB, ARRB1, ASNS, ATXN3, BCL2, BLOC1S6, BMPR1A, BRCA1, CACNA2D2, CALCRL, CASR, CAV2, CCDC88C, CCL24, CCL26, CCT5, CD36, CD38, CD74, CD9, CENPQ, CISH, CLTA, CLTC, CNOT3, COL1A1, COL5A1, COMT, COPA, CRLS1, CTBS, CUL7, CX3CL1, DDX10, DLX5, DNAJB1, DNM1L, DNM2, DOT1L, DPEP1, DPP8, DRAXIN, DRD4, EDN1, EP300, ERBB3, ERCC1, ERCC2, ESR1, EZR, FAR2, FBXO32, FCGR2B, FCGR3B, FERMT2, FGF10, FGF21, FGGY, FHL2, FLT1, FUS, FYN, GABBR2, GALC, GATA3, GCH1, GCLM, GLI3, GNB5, GPAM, GRHL2, GSS, HARS2, HBA2, HDAC4, HEXB, HHAT, HIVEP1, HMOX1, HNRNPA2B1, HOXA5, HPN, HPSE, HSD17B14, HTR2A, IARS2, IDE, IFNGR1, IGF1, IGFBP4, INHBA, IREB2, ISL1, ITGA2B, KAT2B, KCNAB2, KCNK1, KCNN2, KIF1A, KIF22, KIF3B, KLF6, KPNA6, KPNB1, LATS2, LDLR, LRP1, LRP2, LRP8, LRRC7, MAD2L2, MAP1LC3A, MAP1LC3B, MAP2K6, MAPK3, MAPRE3, MAPT, MCM5, MIS12, MKS1, MMP2, MRI1, MTA3, MTHFD1, MVP, MYH14, MYL2, MYO9A, MYOC, NCOA6, NDUFAB1, NFKBIA, NME5, NOS2, NR1H3, NR1H4, NUCLEOLIN, NUP160, ODF2L, OPN4, ORC1, OXCT1, PARP12, PCSK4, PDGFB, PEF1, PFKP, PHPT1, PIAS1, PIGG, PILRB, PLA2G2D, PLAUR, PMAIP1, POMT1, PPARGC1A, PPP3CA, PRKCG, PRKCQ, PRKCZ, PROM1, PTPMT1, PTPN22, PVR, PYCARD, RAB5C, RAB7A, RAD18, RAD51, RAD54L, RANBP9, RBX1, RETREG1, RIMS1, RNF4, RPH3AL, RPLP0, RTN4, SARS2, SAXO6, SCARB1, SCARF1, SCN2A, SCN4A, SCT, SEC16A, SEC31A, SEMA3C, SEPTIN2, SHANK2, SIRT1, SIRT2, SIX4, SKIL, SLC11A2, SLC22A7, SLC25A13, SLC35H1, SLC45A4, SLC5A4, SLC9A1, SLCO1B1, SMARCB1, SNAI2, SNAP23, SOAT1, SOS2, SPDL1, SPTLC1, SRCAP, SRI, SRSF5, SYT13, TAC1, TAS2R4, TBC1D22B, TBC1D30, TFAP2B, THBS4, THOC5, THPO, THRA, TIE1, TNFAIP1, TNFSF11, TNFSF12, TOP2A, TP73, TPO, TRDMT1, TSPO, UBA5, UBE2U, UNK, VAMP8, VEGFA, VPS35, VTA1, WAPL, WASL, WHAMM, WNK1, XYLT2, YKT6, ZBTB7B, ZDHHC4, ZNF423, ZNF76

Column: NIHMS1554664-supplement-Sup_DataSet_6.xlsx-GO_Astro_ALS-Unnamed_13
Genes (255): AACS, ABCC2, ABCC9, ACHE, ACOX3, ACVR2B, ADIPOR2, ADNP, ADORA2A, AFG3L2, AIMP2, AKAP8L, ALDH4A1, ANAPC15, AP3M2, APEX1, APOA4, ARNT, ATG5, ATP8A2, BAX, BCL2, BCL2L10, BECN1, BIN1, BLVRA, C1QTNF3, C9orf72, CACNA2D2, CAMSAP3, CASR, CAV1, CC2D2A, CCL26, CCL7, CCNK, CCR7, CD244, CD36, CD4, CD74, CD9, CDH1, CEACAM6, CELF4, CENPT, CHRNA3, CLCN3, CLTC, CNOT2, COL2A1, CPEB2, CREB3, CRKL, CRYM, CUL3, CYB561, DCP2, DDX11, DHX58, DLG1, DNAJA1, DOT1L, DTNBP1, EHD3, ELOVL5, EP300, ERP29, ERP44, ESR1, FBXW7, FCER1A, FGF8, FGFR3, FGFR4, FKBP10, FOXF1, FOXN1, FSCN1, GABRA1, GABRA6, GALC, GHRHR, GNAS, GOSR2, GPRC5A, GTF3C1, GUCY2C, HAP1, HBG2, HERC2, HMG20B, HMOX1, HOOK3, HSD3B7, HSPA5, HSPA8, HSPB8, IGF1, IGFBP5, IL12RB1, IL1B, IL32, IP6K2, IPO5, IRF3, KANK1, KAT6A, KCNN2, KIF11, KIF20A, KIF9, KITLG, KLC3, KLHL22, KPNA3, LCP1, LDLR, LEO1, LIPC, LMOD2, LPCAT2, LRP2, LRP6, MAK, MAPT, MARK2, MED13, MEF2C, METTL21C, MPO, MUSK, MYH14, MYH3, NAALAD2, NAGK, NCK2, NCSTN, NDST1, NFATC3, NFE2L2, NOS1, NOS2, NR1H3, NSF, NUBPL, NUCKS1, NUP153, NUP88, ORC6, PALM, PCGF3, PDE6B, PDGFB, PEX6, PHF20, PHF23, PIBF1, PIEZO1, PIGV, PIK3R1, PKM, PLA2G12A, PLA2G4A, PLPP1, PMAIP1, POLD3, POLR1G, POLR2C, POMK, PRDX5, PRKAR2A, PRKD2, PRLH, PROX1, PTGES3, PTPRE, RAB5C, RALA, RARA, RBM46, RELB, REN, RGS14, RIMS1, RNF4, RNF7, RORA, RPL6, RPS27A, RSAD2, SAR1B, SAXO6, SDF2, SEC22A, SEC22C, SERPINE1, SFRP1, SIRT1, SIRT2, SIRT6, SIX4, SKIL, SLC11A1, SLC1A2, SLC22A7, SLC25A13, SLC25A24, SLC2A3, SLC2A9, SLC3A1, SLC5A1, SLC9A1, SLCO2B1, SLF2, SMAD7, SMPD3, SOAT1, SORL1, SPACA1, SPO11, SPPL2C, SSC5D, SUFU, SULF1, SULT2B1, TARS1, TAS2R5, TBC1D1, TBX21, TBX6, TGFB1, TNFAIP2, TNFSF11, TP63, TPR, TRAF4, TRDMT1, TREM2, TRIM32, TRMT5, UBE2B, UFL1, USP28, VIM, VPS4A, VSX1, WASL, WNK1, WRAP53, XBP1, ZBTB7B, ZC3H7B, ZDHHC7, ZMYND8

Column: NIHMS1554664-supplement-Sup_DataSet_6.xlsx-GO_Astro_ALS-Unnamed_14
Genes (245): AASS, ABCC4, ADGRB3, AFG3L2, AGO1, ALG1, ALG8, AMBP, ATR, AXIN1, AXL, BAIAP2L1, BAX, BEST2, C9orf72, CA6, CACNA2D2, CAD, CAMK2B, CAPN3, CAPZB, CCAR2, CCL2, CCT5, CD36, CD44, CD74, CDC45, CDC6, CDKN2C, CHIT1, CHRNA3, CITED2, CLCN3, CNOT2, COL6A3, COMT, CRAT, CRYAB, CTNS, CTSL, CYBA, DARS1, DDX46, DHX40, DLG1, DNAJC3, DOCK7, DOT1L, DRAXIN, DYNLL2, EBI3, ECRG4, EDN1, EEF1A2, EEF2K, EHD3, EIF4EBP2, ENG, EPHA8, EPO, EQTN, ERBB3, ERCC2, ERCC8, ERGIC1, EVI5, EXOC3L4, EZH1, FAP, FBXW11, FCGR3A, FGF10, FSCN1, GABRB2, GAL, GIPC1, GLS, GOLGA7B, GOLGB1, GPC1, GRB10, GTSE1, H2AZ2, HACD2, HAMP, HARS2, HDAC4, HIF1A, HMGN3, HMOX1, HRG, HSD17B1, HSD3B7, HSPB1, ICAM1, IFT80, IGF1, IGSF9B, IL10, IVNS1ABP, JADE2, JKAMP, JPH4, KCNN2, KIF1A, KIF20A, KLHDC7B, KLHL10, KPNB1, KRT17, LAT2, LGALS8, LHX2, LMOD2, LRP2, LRP8, LYPLA2, MAN2A1, MAP1LC3A, MAP4, MAPK8IP2, MAPKAPK3, MAPT, MB, MDFI, MEF2D, MOGAT3, MT3, MTAP, MYLK2, MYOC, MYOM2, NCOA1, NFE2L2, NGFR, NKX3-1, NOS1, NOX4, NPY2R, NR1H3, NUP133, NUS1, OSBPL3, OXT, P2RX1, P2RX4, PABPC1, PCGF3, PCSK5, PCSK9, PDGFB, PDK2, PEDS1-UBE2V1, PEF1, PEX12, PHF23, PIGV, PIK3AP1, PIK3R1, PIP4K2C, PKD1, PLA2G2D, PLA2G5, PLGRKT, PMAIP1, PNPLA5, POLR2E, PON1, POU2F2, PPP1R12A, PPP1R13B, PRKCZ, PRODH2, PROX1, PTGES3, PTGS1, PTPN6, PXDN, PYCR3, RAB21, RAB27B, RAB3GAP1, RARA, RASL11A, RBX1, RIOK3, RNASET2, RORA, RPL3, RPS27A, RXRG, SAXO6, SCN1A, SCT, SELE, SH3D19, SHANK2, SHLD2, SIRT1, SLC25A17, SLC2A1, SLCO2B1, SLCO5A1, SNAI2, SNAP25, SNAP29, SNRNP70, SNW1, SNX9, SPPL2C, SRF, ST3GAL6, STRAP, STRN3, SUMO1, SUPV3L1, TAF2, TBX15, TBXAS1, TCOF1, TEAD3, TGFB1, THOC3, THUMPD3, TLE4, TLL2, TMPRSS2, TOP2A, TPR, TRMU, TRPA1, TSPO, TUBD1, UBE2B, USF1, USP28, VDR, VEGFA, VPS26B, VPS35, WASL, WNT11, XBP1, XCL1

Column: NIHMS1554664-supplement-Sup_DataSet_6.xlsx-GO_Astro_ALS-Unnamed_15
Genes (243): ABCC2, ABCC8, ABCG1, ACTN4, ADAM19, ALDH3B1, ANGEL2, ANK3, ANLN, ANO2, ANXA6, APOA2, APOA5, ARFGEF1, ATG5, ATP1B3, ATP6V0E1, ATP6V1G1, BAMBI, BCAR1, BCL2, BMPR1A, C9orf72, CAV2, CCL22, CCL8, CCNH, CD209, CD36, CDC6, CDK5RAP1, CDKN1C, CELF1, CETP, CHIA, CLCN6, CLTC, CNOT2, COL6A5, COPA, CORO1A, CPB2, CPEB3, CPS1, CRY1, CTNS, CTSA, CTSG, CYB5R3, CYBA, CYTH3, DCUN1D1, DMBT1, DPY19L2, DRC9, DTNBP1, DUOX2, EHD2, ENO1, EP300, EXOC2, EXOC8, F5, FARSB, FBXW7, FCGR2B, FCRL3, FGF10, FGFR1, FOXP1, FUT8, GABARAP, GABRR1, GATA3, GCN1, GHR, GIPC1, GLRA1, GNB1, GOLIM4, GOPC, GORASP1, GPRC5A, GSS, GSTZ1, HAO1, HAP1, HBA1, HEMK1, HERPUD1, HGF, HIF1A, HPN, HPSE, HSD11B1, HSP90AA1, HSP90AB1, HSPA8, IER5, IGFBP5, IGSF9B, IL1B, IL36RN, IRAK3, IRS1, ITCH, JADE1, JAG1, KCNAB2, KIF14, KIF17, KIF20A, KLHL36, LILRA2, LILRB2, LPL, LRP1, LRP2, LRP6, LTBR, MAP1LC3B, MAP3K1, MAPK3, MAPT, MARCO, MCM2, MEF2A, MEF2C, MFN2, MLXIPL, MT3, MTHFD1L, MYH7B, MYH8, MYO1G, MYOCD, NAT10, NCAPG, NCOA3, NCSTN, NEDD4L, NEK1, NFE2L2, NGEF, NOS1, NPS, NR1I3, NRP1, NSF, ODF2L, OSTN, OXT, P2RX1, PARP4, PDGFB, PDIA5, PERP, PEX19, PIGB, PIGQ, PKD2, PLA1A, PLA2G15, PLA2R1, PLCB4, PLEKHA8, POLD1, POLD2, POLR2F, PRKCI, PRLR, PRMT5, PROX1, PTGDS, PTGES3, PTHLH, PTPRN, PXN, RAB34, RANBP1, RB1, RBCK1, REEP2, RPA2, RPS6KB1, RSF1, RSPH4A, RTN4R, RUNX3, SAXO1, SELENOS, SERAC1, SETX, SH3GLB1, SHC1, SIRT1, SIRT2, SIX4, SLC11A2, SLC1A2, SLC5A9, SLC9A1, SLCO1C1, SLCO5A1, SLF1, SLIT2, SLX4, SMAD5, SNTA1, SNX1, SOX17, SP140, SPIRE1, SRF, ST8SIA4, STRA6, STX6, SYNDIG1, SYNE2, SYT1, TAB1, TARS1, TBPL1, TBX1, TEKT3, TGFB1, TLL2, TNFAIP1, TNFRSF1B, TNRC6B, TP53BP1, TRUB2, TSPO, TXNDC12, VCAN, VTI1B, VTN, XBP1, XRN1, ZAP70, ZBTB7B, ZC3H11A, ZDHHC5

Column: NIHMS1554664-supplement-Sup_DataSet_6.xlsx-GO_Astro_ALS-Unnamed_16
Genes (236): ABCC9, ABCD4, ACOT8, ACTA1, ADORA2A, AGR2, AKR7A2, AP2S1, APEX1, APOA4, APOB, ARL6, BAG5, BARX2, BCL2, BLOC1S1, BRAP, CACNA1G, CALCRL, CAPN1, CAV1, CBLN1, CC2D2A, CCDC136, CCL1, CCL17, CD2, CD200, CD36, CD74, CD9, CDC34, CEP78, CHGB, CHST5, CLCA1, CLTCL1, CNP, CPEB1, CPT1A, CREB1, CREB3L3, CREM, CRK, CRY2, CSRNP1, CST3, CTSK, CTSL, CXCL12, CXCL5, DARS1, DECR2, DHCR24, DHX58, DICER1, DLG1, DNAJC3, DNAJC7, DNMT1, DPY19L3, DUSP1, EIF2AK3, ENPP1, EP300, EPB41L3, EPHA6, EVI5L, EZR, F5, FBXL15, FBXW7, FGF21, FOXP1, FRY, FZD3, GABRA2, GABRA5, GBP1, GIPC1, GLI2, GPAM, GPRC5A, GSK3B, HAP1, HBM, HERPUD1, HIF1A, HMOX1, HNRNPA2B1, HOMER3, HOPX, HSD17B3, HSPA5, HUS1, HYAL2, IDI1, IL10, IL12B, INTS13, IPO11, ITCH, ITGAV, ITGB6, JAK3, KAT2A, KAT8, KCNK6, KIF11, KIF13A, KIF1A, KIF20A, KIF3B, KLC1, KLRD1, KPNA6, LARS1, LIPC, LMNA, LPGAT1, LRIG2, MACROH2A1, MAP2K3, MAPK1, MAPT, MED1, MEF2C, METTL21C, MGST1, MTHFD1, MXI1, MYD88, MYH14, MYH7, NEURL1, NFE2L2, NME5, NPRL3, NR1H3, NUP133, P2RX4, PARP9, PCSK9, PDGFB, PEX6, PFN1, PIGB, PIP4K2C, PLA2G2F, PLA2G6, PLEKHM1, PNPLA5, POLR2H, POLR3H, PON3, POU4F1, PPM1A, PPP1R1B, PRLR, PRMT2, PROX2, PXDNL, PYCARD, RAB7A, RANGAP1, RANGRF, RFC5, RIOK2, RTN4, SAMD4B, SARDH, SART3, SCARB1, SCD, SELP, SESN1, SH2B3, SLC22A14, SLC27A4, SLC2A11, SLC2A8, SLC9A1, SLCO1C1, SMAD7, SMN2, SMYD1, SNAI1, SPI1, SPOCK1, SPOPL, ST3GAL5, STARD3NL, STK11, STRN3, STX17, STX4, STYK1, SULT2A1, SULT2B1, TAB1, TACR2, TBPL1, TBX6, TFAP2B, TFCP2L1, TGFB2, TMED5, TMEM161A, TNC, TOMM20, TOMM22, TP73, TPM1, TRAPPC3, TRMT10A, TRPM5, TXNRD2, UQCRC1, USP28, USP36, VCAN, VEGFA, VPS35, VWA2, WAPL, WIPI1, WNK1, XCL1, XYLT1, YTHDC2, ZBTB17, ZC3H7B, ZDHHC1, ZMPSTE24, ZNF365, ZPR1

Column: NIHMS1554664-supplement-Sup_DataSet_6.xlsx-GO_Astro_ALS-Unnamed_17
Genes (229): ABLIM1, ACO2, AFG3L2, AGBL5, ALDH5A1, ALX4, AP3B2, APOA4, ARID5B, ARSA, ARV1, ATP6V0E1, ATP8B3, AVP, B4GALT6, BAZ2A, BLOC1S6, BMP10, CANX, CAV1, CBLN1, CCL20, CCL24, CCR7, CD36, CD44, CDC34, CDC42, CDKN2B, CHGA, CHST4, CLCA4, CNOT1, CNOT4, CNP, COL1A1, COPS4, CREB1, CREBRF, CRY1, CS, CSNK2A1, CTSS, CYBA, CYGB, CYP46A1, CYP4A11, DERL1, DHRS9, DMGDH, DNAJC7, DPM3, DRD4, DSG2, EDN1, EDN2, EEF2K, EPHA2, EPN1, FARSB, FASN, FCN3, FGF4, FGFR3, FNIP2, FXYD5, FYN, GABRG1, GATA3, GBX1, GIPR, GLS2, GPAM, GPI, GSK3B, GZMB, HAND1, HAP1, HBE1, HIF1A, HOXA1, HSD17B7, HSPA5, HYAL2, ICMT, ID3, IDE, IFI16, IGF1, IGF2, IL1B, IL2, ING3, IRS1, ITPKB, KAT2A, KCNQ1, KIF11, KIF13A, KIF1A, KIF1B, KIF21A, KLHL3, LCAT, LGR5, LONP2, MAG, MAP1LC3A, MAP2K4, MAPK9, MAPKAPK3, MAPT, MCM5, MDM2, MMS19, MRC2, MRPL38, MUL1, MYO1G, MYOCD, NACC2, NAMPT, NANOS1, NARS2, NDC1, NDE1, NEURL1, NFE2L2, NGFR, NKD2, NPRL3, NR0B2, NTRK1, NUFIP1, NUMB, NUP153, OSBPL8, P2RX5, PCSK9, PDGFRB, PDIA5, PF4, PI4K2B, PIK3AP1, PIK3C3, PIK3CB, PKD2L1, PLA2G12A, PLA2G2D, PLA2G4D, PLAGL2, PNPLA3, POLR2C, PRDM2, PRLR, PRPF19, PRRX1, PSD, PSME4, RAB3A, RBFOX2, RBX1, RCN1, RGCC, RIGI, RPH3A, RPUSD3, RSF1, SAXO1, SCGB1A1, SCLT1, SCN1B, SCNN1G, SIRT1, SIRT2, SIRT6, SIX4, SKIL, SLAMF1, SLC22A14, SLC22A8, SLC29A1, SLC2A8, SLC34A3, SLC46A1, SLC8A3, SLCO3A1, SLIT2, SMAD9, SMC4, SNAPC2, SOAT1, SPPL2A, SPTBN4, SRF, ST6GALNAC1, STX17, STX7, SUCLA2, SULT1E1, TAB1, TCL1A, TEAD2, TFAP2B, TGFB1, TGFBR1, THPO, THRA, TMEM38A, TMEM97, TNFSF11, TOMM22, TP53INP2, TRAF6, TRIM72, TTK, TYRO3, UBE2U, USP13, VAMP1, VAMP3, VDR, VEGFA, VMA12, WDR48, XRCC3, YOD1, ZNF639, ZP3

Column: NIHMS1554664-supplement-Sup_DataSet_6.xlsx-GO_Astro_ALS-Unnamed_18
Genes (220): ABCA2, ADAM17, AGXT2, AKAP1, ALDH1L2, ALG12, ANXA2, APOA1, APOB, APOC3, ARG1, ARID1B, ARNT, ASAH1, ASIC2, ASPA, ATF1, ATR, ATXN3, AVP, BAX, BCL2, BLOC1S6, BMF, BMP8B, C1QTNF3, CACNB1, CALCRL, CAV1, CCNY, CCRL2, CD9, CD96, CDH3, CDK10, CEACAM5, CENPA, CHD6, CLASP1, CLTC, CNIH3, COL2A1, CP, CREB1, CTSB, CUL1, CXCL12, DDX5, DNAJB1, DOCK2, DTNBP1, DZIP1, EDN1, EEF1E1, EGR1, EIF4G2, ELL, ELP6, EP300, ERBB3, ERCC1, ERI1, EXOC8, FCGR2B, FLOT2, FLT4, FOXC1, FOXF1, FOXO3, FURIN, FXN, GABRA1, GABRB1, GADD45B, GAL3ST1, GAS2L3, GBA2, GNE, GORAB, GRAP2, GSK3B, H3-3B, HBD, HCRTR1, HERPUD1, HEXB, HGF, HGFAC, HIPK2, HMGB1, HMOX1, HOOK3, HOXA3, HSD17B4, HSPA8, HSPB1, IDE, IL10, IL33R, IPO11, IREB2, IRS1, ISOC2, JAM3, KAT6A, KCNQ2, KIF11, KIF13A, KIF21A, KIF23, KLHL1, KLHL10, KLHL11, KLHL21, LAMC3, LIF, LPO, LRIG2, LRP6, LZTS1, MAGI3, MAPT, MBD3, MCM2, MDH1, MED1, MEIS1, MELTF, MLYCD, MRE11, MRI1, MRNIP, MRPL33, MSX1, MYH9, MYLK2, NAA40, NBN, NECTIN1, NEDD4, NFASC, NKX2-6, NR1H4, NRP1, NUP98, OASL, OSBPL8, OSTN, P2RX5, PARK7, PARP6, PCID2, PDIA6, PLA2G4F, PLA2G5, PLBD1, PLIN3, PLLP, PRDM2, PREP, PRKACA, PTGDS, PTPN14, RAB6B, RARB, RBX1, RCOR1, RELA, RP1, RPA2, RPAIN, RPH3A, RPS27A, RPS6KB1, RSPO4, SCN1B, SDHA, SEMA3C, SEMA5A, SIRT2, SIX3, SKIL, SLC22A8, SLC22A9, SLC2A5, SLC2A8, SLC35A3, SLIT2, SMARCA4, SNAI1, SNCA, SNX10, SPACA1, SPRED1, SSH1, ST3GAL1, ST3GAL6, STK4, STX10, STX17, SUFU, TAB1, TAB2, TBK1, TGFB1, TGFBR1, TIMM9, TNPO3, TOP2B, TRIM71, TRPM7, TSPAN9, TSPO, U2AF2, UST, VAMP5, WARS1, ZC3H14, ZC3HAV1, ZDHHC16

Column: NIHMS1554664-supplement-Sup_DataSet_6.xlsx-GO_Astro_ALS-Unnamed_19
Genes (215): ABCA7, ABLIM1, ACTB, ADCY5, ADRA2A, ALDOA, AMDHD2, ANGPT4, AP3D1, APOA1, ARF6, ATG16L1, ATG5, ATXN2, AURKA, AXL, BAX, BCL2, BCL2L10, BHLHE41, BMAL1, BMP4, C3AR1, CADM4, CAPRIN2, CAV1, CCL7, CCNB1, CCND1, CCNT1, CCR2, CELSR1, CHD6, CHGA, CHST10, CNTN2, COL1A1, COPS4, COX15, CPEB1, CREB3L3, CRKL, CRYM, CTNNA2, CUX2, DAAM1, DBP, DCT, DIXDC1, DLG1, DLX2, DPEP1, DPH5, DROSHA, DTX3L, EDN1, EIF2AK2, EPM2A, EZR, FGF10, FGF18, FGF9, FHIP1B, FLT1, FOLH1, FOXA2, FOXC1, FOXP2, GABRB3, GCKR, GHRHR, GIPR, GLIS2, GPX4, H6PD, HBB, HIF1A, HMCN1, HOXA1, HRG, HSD17B12, HSPA6, IGFBP3, IL10, IL18R1, ISL1, ITPKB, JADE1, KAT2B, KCNA1, KCNAB2, KCNG1, KIF11, KIF18B, KIF21A, KIF23, KIF3B, KIF5A, KLC3, KLHL10, KPNA3, LRP1, LTO1, MAD2L2, MAN2B1, MAP1LC3B, MAPK3, MAPK8IP3, MAPT, MARCHF1, MCM4, MED4, MEGF10, MET, METTL21C, METTL2B, MIOS, MLXIPL, MTMR2, NAPA, NAT10, NKX2-5, NRXN3, NTRK2, NUP153, NUP37, ORC3, ORMDL1, PAK1, PCSK9, PDPN, PDYN, PEX6, PICALM, PIK3R4, PIP4K2A, PKIG, PLA2G12A, PLA2G1B, PLAUR, PLS1, PLXNA4, PPARGC1A, PPP2R5B, PRDM1, PRDX6, PRPF19, PRRT2, PRSS12, PTGES3, PTPN22, PTPN3, PYCR2, QRSL1, RAB11FIP3, RAD18, RAD51, RFC3, RND1, ROS1, RPS27A, RRN3, RUNX2, SARDH, SART3, SCNN1B, SERP1, SGTA, SIRT1, SLC1A2, SLC22A11, SLC22A9, SLC23A2, SLC25A38, SLC27A1, SLC2A12, SNAP23, SNTA1, SOS1, SP100, SPACA3, SRF, SRI, SSH1, ST6GAL1, STK11, STRN3, STX4, TAB2, TARS2, TBK1, TBP, TESK1, TGFB1, THBS4, TIPARP, TMEM161A, TMEM97, TNKS2, TRERF1, TRIM72, TSPO, TUBA1B, TYMP, UBE2B, UBE2R2, VAMP8, VCAN, VPS35, WASL, WBP2, WHAMM, YOD1, YWHAG, ZDHHC24

Column: NIHMS1554664-supplement-Sup_DataSet_6.xlsx-GO_Astro_ALS-Unnamed_20
Genes (212): ABCA7, ABCC2, ABCC9, ACLY, ACO1, ACVR2B, ADAM8, AIRE, ALDH1L1, AP2A2, AP3B2, APP, ARFGEF1, ATF1, ATP1B3, ATP2B4, ATP5F1A, AXIN1, B4GALNT1, BEST2, BET1, BID, BMP2, BUD31, CARM1, CCL2, CCL25, CCNE1, CD36, CDK4, CDKN1B, CLOCK, CLTC, CNOT3, CNP, CNTN2, CPXM1, CRTAM, CUL2, CUX2, CXCR2, CYTH2, DAAM1, DBH, DDC, DDX5, DLG1, DLX3, DNAJA4, DPY19L2, DRAXIN, ECH1, EDEM2, EEF2KMT, EHD3, EIF4EBP3, ELOB, ELOVL3, EP300, ERLIN1, ETS1, EXTL2, EZR, F3, FBXW7, FGF22, FKBP1A, FLI1, FOXC1, FOXC2, FYN, G3BP2, GAA, GIMAP2, GLI3, GNAT1, GPAM, GPR156, GTF2B, GTF3C2, HABP4, HAMP, HAP1, HES1, HGF, HHEX, HPGD, HS6ST1, HSD11B2, HSPB1, HYAL2, IFIH1, IL20RB, ILK, INHBA, INSR, IPO5, IQCB1, IRAK4, IRF4, ITCH, ITGA5, KANSL3, KCNQ3, KIF11, KIF13B, KIF21A, KLHL21, KLKB1, LARS1, LEPR, LIAS, LTBP1, MAPK8, MBOAT1, MDFIC, ME2, MEF2C, MERTK, MOBP, MTMR2, MYC, MYH14, NAT10, NEIL2, NIPBL, NISCH, NPC2, NSF, NUP133, OGN, OSBPL8, OXT, P2RX7, PARP11, PARS2, PAX2, PDGFRL, PGC, PIGS, PIK3CD, PIK3R2, PKD2, PLA1A, PLA2G5, PLEKHM1, PMAIP1, POR, PRDX2, PRKAR1A, PRKCG, PRKCZ, PRRX1, PSMC5, PTPRN, RABEP1, RAE1, RANGRF, RGCC, RINT1, RNF126, RPN2, RXRA, SEC22C, SEC31A, SEC61B, SETX, SIRT6, SIX1, SLC1A2, SLC1A3, SLC1A7, SLC22A11, SLC22A13, SLC2A13, SMAD7, SNX1, SOCS3, SOX4, SOX9, SPAG5, SPIDR, SPPL3, SPTA1, SRCAP, SSH1, STXBP6, TAB1, TAMM41, TBXAS1, TNFRSF1A, TNP1, TP63, TPP2, TRIM46, TRIM5, TRIM6, TRUB1, U2AF2, UFD1, USP37, VDR, VEGFA, VMP1, VPS26B, VPS35, WNK1, WNT10B, WNT5A, XRCC3, YWHAG, ZDHHC18

Column: NIHMS1554664-supplement-Sup_DataSet_6.xlsx-GO_Astro_ALS-Unnamed_21
Genes (212): AACS, ADAM17, ADAP1, ADARB1, AKAP8, ALOX15, AMN, ANKRD11, ANO2, ANXA6, AP2A1, APBA1, APOA4, APOE, ART4, BCL2, BCL3, BHLHE40, BLOC1S6, CA9, CAMK1D, CAPN1, CASQ1, CAV1, CAV2, CCAR2, CCL21, CCL7, CCL8, CCNC, CCT5, CD36, CDKN1B, CDON, CENPE, CGB2, CHSY1, CLDN18, CLTC, CNGB1, CNOT2, CNOT9, CNTNAP1, COMT, CPB2, CREM, CST2, CTSL, CTTN, CUBN, CYRIB, DCSTAMP, DHX9, DNM2, DTD2, DUSP16, DYNLL2, EDN1, EIF4G1, ELOVL1, ENG, EPAS1, ERCC1, ESR1, EXOC3L1, EZR, F11, F3, FGG, FMNL1, FYCO1, GABRG3, GAS2L3, GBF1, GIPC1, GLRX2, GLUL, GNMT, GNPDA2, GPR21, GRIN3B, GRM2, GRN, H3-3B, HAL, HAP1, HARS1, HBA2, HDAC4, HIF1A, HMGB1, HNRNPA2B1, HPN, HS3ST2, HSD17B6, HSD17B7, HUS1, IBSP, ID2, IGF1, IVNS1ABP, KARS1, KAT6A, KCNAB2, KIF18B, KIF1A, KIF22, KIT, KPNB1, LILRA4, LPCAT1, LPCAT4, MAN2B2, MAPK3, MAPK8, MCM9, MDFIC, MET, MRPS26, MTA3, MYDGF, MYH3, MYRIP, NARS2, NCAPH, NCK2, NCOR1, NECTIN1, NFATC1, NFKBIE, NOP56, NR5A1, OPA1, OSBP, P2RX7, PAOX, PARP1, PAX8, PCBP4, PCK1, PDE4D, PEF1, PFN2, PHF24, PHYH, PKIA, PLXNA2, PML, POLR2H, POU1F1, PPP1R13L, PRKCB, PROX1, PTGIS, PTGS2, PUS7, RCN1, RIGI, RIPK2, RNF126, RNF207, SASH1, SCN8A, SDR42E2, SELP, SESN2, SETMAR, SFTPB, SHH, SIPA1L3, SLC22A13, SLC35B1, SLC5A1, SLC5A10, SLC6A2, SLCO4C1, SMC6, SMG6, SMPD2, SMURF2, SNX17, SOCS1, SOX18, SPHK2, SRF, SRSF1, ST6GALNAC1, STK3, STRA6, STX1A, STX1B, STX7, SUPT7L, SYNE2, SYT1, TACR1, TBC1D2, TERT, TGFB3, TMEM190, TNP2, TP73, TRIB1, TRMT61A, TWIST1, UBE2D1, USP44, VIL1, VPS4A, WNT3A, WRAP53, ZDHHC8

Column: NIHMS1554664-supplement-Sup_DataSet_6.xlsx-GO_Astro_ALS-Unnamed_22
Genes (205): AACS, ABCC2, ADGRB2, AGO3, AKR1B1, APLNR, APOA5, APOC3, ARG1, ARNT, ARSA, ATG14, ATR, AXL, BAG5, BMPR1A, C14orf39, C5AR1, CAMK1, CAMK2A, CARF, CASR, CAV1, CCL1, CCND3, CCR2, CCR7, CCT5, CD36, CD3D, CD8A, CDC45, CDK9, CDKN1B, CEACAM8, CEP135, CERS5, CHFR, CHST3, CKAP4, CLC, CLEC4D, CNOT6, CNOT9, COL23A1, CPA1, CPSF1, CREB1, CRYAB, CTRB1, CTSV, CUL2, CXCR2, CYP27A1, DALRD3, DAO, DAP, DDX11, DHX58, DNAJC7, DOC2A, EDN2, ENPP1, EPHB6, EPN1, FGB, FGF4, FGFR2, GABRA5, GDF1, GLI3, GOLGA2, GOLIM4, GPLD1, GSTK1, HDAC1, HIPK2, HMGA2, HNF1A, HOMER2, HSPB1, HTR2A, HYOU1, ID1, IL11, IL1B, INKA1, INS, ITCH, ITGB3, KANSL1, KCNN2, KCNQ1, KIF21A, KIRREL1, KLHDC8A, LAMC1, LDLR, LHB, LIPA, MAP2K4, MAP4K1, MAPK8IP3, MAPT, MCM3, MECOM, MGMT, MKKS, MTHFD1L, MTMR2, MUL1, MXD1, MYL2, NANP, NCOA1, NDEL1, NDST1, NDUFS1, NECTIN4, NEIL2, NUP155, OXCT1, OXT, P2RX6, P2RY6, PDCD1LG2, PDCL, PFKP, PGAP6, PGM3, PIGH, PLA2G2F, PLAAT3, PMP22, POLB, PPA2, PPARGC1A, PPP3CA, PPP3CB, PRKACA, PRKG1, PRM2, PRMT1, PSEN1, PSME1, PTPN11, PTPN18, QDPR, RAB27A, RANGRF, RASSF3, RCC2, RNASEH2B, RO60, RORA, RPA1, RPE65, RPS2, RTP1, SCN1B, SDR42E1, SFRP4, SIX1, SKP1, SLC25A19, SLC34A3, SLC45A3, SLC5A1, SLCO3A1, SLCO4C1, SLX4, SMAD7, SP100, SRPK1, STX1B, SUN1, SYNGR2, TBK1, TG, TGFB1, TIMP4, TIPIN, TMEM150C, TONSL, TOP2A, TOP3B, TRA2B, TRAK2, TRH, TRIP12, TULP3, UMPS, URM1, VCL, VIM, VMP1, VTI1B, WASF2, WIPI1, WNT7A, XCL1, YKT6, YWHAH, ZNF365, ZNF76

Column: NIHMS1554664-supplement-Sup_DataSet_6.xlsx-GO_Astro_ALS-Unnamed_23
Genes (189): ACKR4, ADGRB1, AGBL4, AKR1C1, ALDH4A1, AMBP, APOA4, ARG1, ASNS, BAX, BCL2, BLOC1S6, CALHM1, CAPRIN1, CAV1, CBARP, CCNH, CCR6, CD36, CD44, CDC45, CDK5RAP2, CDK9, CERK, CERS2, CGB3, CHST2, CRYAB, CSRP3, DAB2, DAZAP1, DBH, DERL1, DLG1, DNM1L, DNM2, DPEP1, DROSHA, DUS1L, EFNB3, EMG1, ERLIN1, EZR, F7, FADS2, FAM170B, FAM20C, FBXW11, FBXW7, FDXACB1, FGFR4, FMNL1, FOXJ2, FTCD, GABRA2, GABRD, GCLM, GDF15, GGT5, GHSR, GJB6, GOLGA5, GOSR2, GPI, GPX3, GRM7, GTF2B, HAMP, HCAR2, HP1BP3, HYAL2, IGF2BP1, IRF3, JUN, KANK1, KBTBD8, KCNQ2, KDM4D, KIF13B, KIF17, KIF1C, KIF5A, KITLG, KLF2, KPNA1, LCP1, LDLR, LIF, LMAN2, MACROH2A2, MAP2K6, MAP2K7, MCOLN3, MDH1, MEIS1, MIER2, MOBP, MOCS3, MT3, MTRFR, MYB, MYBL1, MYL12B, MYOCD, NAGLU, NCBP1, NCK2, NCSTN, NDC80, NECTIN2, NEURL1, NFE2L2, NFKB1, NOS1, NUP37, OPRK1, ORC2, OSTN, P2RX6, PCNA, PDE4D, PEX7, PFN2, PGF, PIK3R1, PKM, PLA2G4D, PLA2G4E, PMM1, POLR3GL, PPM1A, PRKAG2, PRKAR1B, PRKCZ, PRMT2, PROX1, PRSS1, PSEN1, PTHLH, PTPN2, PTPN6, RAB5C, RB1, RB1CC1, RBPJ, RDH10, RETSAT, RNF19B, RXRG, SAXO1, SDK2, SEC24A, SEC24B, SGK2, SKP2, SLC22A10, SLC25A23, SLC5A11, SLC5A4, SLCO3A1, SLK, SLX4, SMARCD1, SMC6, SNAP29, ST6GALNAC2, SUFU, SUPT20H, TAF12, TBX1, TGFB1, TICRR, TIMP2, TNFAIP2, TNIP1, TNNI3K, TP53, TP63, TSG101, TXNDC9, VCP, VEGFA, VMA12, WARS1, XCL1, XCL2, YWHAB, YWHAQ, ZMYND8

Column: NIHMS1554664-supplement-Sup_DataSet_6.xlsx-GO_Astro_ALS-Unnamed_24
Genes (191): ABCA12, AKAP9, AKR1C3, ALAD, AMH, AOPEP, APOA5, APOC3, ARFGEF1, ARIH1, ARK2C, ATG2A, ATP5PB, ATP6V1G1, BRPF3, CABIN1, CACNB1, CASR, CCL20, CCND1, CCR2, CD164, CD300LF, CD8B, CDC6, CDS1, CHID1, CHRNA10, CHST8, CLDN5, CLEC5A, CNIH4, COL11A1, COL1A1, CTSV, CUL4A, DCP2, DEGS1, DLG1, DUSP22, DYNLL2, EDN1, EEF1D, EFEMP1, EPAS1, ERAP1, ETFDH, EXOC3L4, FABP7, FAF1, FAM20A, FGFR3, FH, FKBP1A, FKBP1B, FLI1, FOXH1, FUT8, GGT1, GHSR, GLRX2, GLT8D1, GOSR1, GPR161, GSTZ1, GTF3A, GTSE1, H3-3B, HBB, HDAC4, HGF, HMOX1, HSP90AA1, HYAL3, IL2RA, INCA1, IREB2, ITGAM, ITGB1BP1, ITPKA, JAG2, KCNH4, KDELR1, KIF13B, KIF1A, KIF1C, KLF4, KPTN, LBP, LIF, LPIN3, LRP6, LZTS3, MANBA, MAPK10, MAPK8, MED30, MEN1, MGAT4A, MLH1, MYC, MYH14, MYOCD, MYRIP, NAA60, NANOS3, NCK2, NDEL1, NMT1, NOTCH1, NRDE2, NSF, NTSR1, NUDT12, NUP155, OGDH, ORC4, OXCT1, PAK1, PAX2, PCK1, PDC, PER2, PEX19, PIGH, PIGU, PKD2, PLA2G2A, PLAAT4, PLS1, PNPLA8, POLG2, POLR1A, POR, PPARGC1A, PRKCZ, PSEN1, PTGES3, PTGS2, PTPN11, PTPRN, PTTG1IP, RAB1B, RAB7A, RANGRF, RFC3, RPS6KB1, RRP1B, RTP2, SAR1B, SDR42E2, SEMA5A, SGK3, SHLD3, SIRT1, SLC22A10, SLC22A24, SLC2A6, SLC39A5, SLC8A3, SLITRK3, SMARCB1, SMO, SPI1, SRF, SYVN1, TARS2, TBC1D10A, TCF7, TERF1, THADA, TIMELESS, TNFRSF14, TRAF6, TRIB3, TRMT112, TRMT5, TRPV1, TUT4, TWIST1, TYR, UBE2B, UGT1A1, USF1, UTS2, VEZT, WAC, WHAMM, WIPI1, XPO1, YBX1
